Paper: PMC11483415
Gene lists read by software from the paper's tables and supplementary files (Rummagene). Names were converted to human gene symbols, whatever the organism studied; row order is not kept.

Column: tcr-13-09-4827.nxml-Table_1-Gene
Genes (5): EFTUD2 GAPDH GSPT1 GSPT2 GUF1
